Paper: PMC7865938
Gene lists read by software from the paper's tables and supplementary files (Rummagene). Names were converted to human gene symbols, whatever the organism studied; row order is not kept.

Column: ijms-22-01038.nxml--Gene
Caption: liver mediated through CYPs. The major SNPs discussed in this paper are listed in **Table 1**  Major transporters and metabolic enzymes single nucleotide polymorphisms (SNPs)PgpBCRPMRP2UGT1A1UGT1A8
Genes (5): ABCB1, ABCC2, ABCG2, UGT1A1, UGT1A8
